Paper: PMC7442652 (part 3 of 14)
Gene lists read by software from the paper's tables and supplementary files (Rummagene). Names were converted to human gene symbols, whatever the organism studied; row order is not kept.

Column: 41467_2020_17876_MOESM8_ESM.xlsx-Data_5-Unnamed_3
Caption: Supplementary Data 5
Genes (1542): TNRC6A, TANC1, FCGRT, IFI16, CRB1, SLC25A18, PALD1, DOCK10, ERMN, SLC1A3, CACHD1, HS3ST4, AOAH, MCF2L, DTNB, NHSL1, GNA14, MBP, CBR1, AXL, MAP7, FGD4, CD86, ARL17A, NFASC, RPL11, PTBP2, ITGAV, CYP27A1, AMPD3, RB1, PTPRZ1, SFT2D2, TGFBR1, USP24, IL6ST, MAST3, NINJ1, MAP4K2, PCSK5, WDR20, HP1BP3, PCDH15, SH3TC1, LDLRAD4, PPP4R3A, SLC7A10, PAN3, ARL5A, PGCKA1, BIN2, TFRC, PTPRJ, TNRC6B, INTS3, RPS23, DHX30, LPP, SHROOM1, FGFR3, STK32A, DNAAF9, DOCK5, DENND1A, RFTN2, RBCK1, PIGN, FAM107B, TIAM1, TAOK1, NPIPA1, PCDH9, KIF6, POM121, TMEM235, LCORL, KIAA1755, HCK, SMURF1, RAD9A, BACH1, ROBO2, RPS19, MARCHF7, NOXA1, PLEKHB1, CD82, SERPINB6, HERPUD1, CDC42EP4, SLC35H1, ALOX5, SEC14L1, POGZ, D2HGDH, WDR6, SERINC5, GFAP, IVNS1ABP, IRAK4, INSR, NACA, RPS14, SLC12A2, SLAIN1, IRF8, HIP1R, PRKCSH, CLK1, MAP3K3, BAZ2B, FAM193B, TJAP1, PSD2, B4GALNT4, CMTM5, KIAA0930, CACUL1, PLOD3, TECPR2, SLCO1A2, STON2, MAN2A1, C6orf62, UQCRB, DEPTOR, TAOK3, ERBB3, MSR1, LAT2, C3AR1, CTNNA2, RGS20, MRPL41, CEP170, H2BC18, DDX6, USP37, SGCD, HNRNPA2B1, GBE1, SOCS6, ELP4, PDE4B, GPR37, SLCO2B1, SECISBP2L, ANKS1A, KDM2A, ARHGAP21, NDUFAF6, SLC24A2, EXOC4, LCOR, LRP2, TBXAS1, FUBP1, HSPB1, FUT8, PDS5B, SLC39A12, PTGDS, BTBD3, RPS12, DLEU7, COL5A3, PROCR, TPCN1, LPIN1, KIF13B, MEF2C, ABCC8, MAP2K5, CD14, S100A11, ZBTB20, B3GNT5, KCNH8, AHCYL1, MECOM, HEPACAM, MEF2A, SETD4, ATG4C, PFDN5, BMP2K, SLC14A1, PLEKHM2, NCKAP5, TTYH1, ANXA4, ST8SIA4, ELMO1, SYNJ2, HNRNPH3, RPS6, ZCCHC24, ANKRD10, VCAN, HGSNAT, PREX1, CPE, CENPT, FAM13B, RBM39, GLI3, CREB5, DOCK2, CELF1, GRIK1, SRRM2, ELF1, CYBRD1, PALS1, JAM3, ADGRA3, HIF3A, HHAT, LAIR1, ENPP2, FRYL, DCXR, TGFB1, SAP30BP, CERCAM, RASSF4, IBTK, ROCK1, POLK, SUN2, CPM, IER3, ZMIZ1, UBAC2, RECK, EPS8, KIAA1328, U2SURP, CLASP1, MBNL2, TYROBP, PDE1C, UNC5B, PHIP, MYO6, MACF1, PBX3, GADD45G, AKAP13, ST18, THEMIS2, PRDM16, ZNF652, LCNL1, LIMS1, ROBO3, SHC2, GPR37L1, ETV6, DEF8, RPS27L, CUEDC1, ARL17B, SYK, PRKCA, PTPRE, RGS1, CD22, ELF2, EDIL3, H3-3B, MED15, ENAH, GALNT2, ANKDD1A, PADI2, SNX6, NRBP2, KCNIP2, BLNK, MARCHF1, SEPTIN2, MOBP, KANK1, RPL23, PAQR6, NXN, ITPR1, FAU, MKNK1, SCD5, DNAJC3, CFTR, TAF1D, ARID4B, FBXL7, STARD13, ZFP36L2, EML4, WDFY2, SYNGR2, POU2F2, NEO1, ZNF846, ZNF521, SMPD4, ITGB2, KLHL5, SRSF7, PKD1, PARD3B, CD81, RPL32, DTNA, EYA3, RAB30, CD74, NFATC2, EXOC6B, TCF25, DLG1, ZNF331, CAPZB, ZNF148, TTC12, TBC1D5, SLC25A37, SARM1, BTG2, ARHGAP24, ATXN2, MARCHF5, ZNF565, RASSF2, SRGAP1, AP3D1, SAMSN1, ACOT11, IGSF21, GPBP1, CWF19L2, MEGF10, ARID2, PDLIM5, SEMA4D, SMAP2, LGMN, BCAT2, GAK, RAPGEF1, UGT8, SEC31A, NLK, PAMR1, ADAM17, SEMA3C, MAPK11, TRIM13, ZNF609, CDC42SE1, ARHGEF10L, HACE1, SYNDIG1, NFATC3, RXRA, SP100, ADPGK, ETV5, FGFR2, MPZL1, SH3GL3, P2RY12, SCIN, LRP1, CHD9, CSF3R, ARFGEF3, NKTR, CTNNBIP1, KAT2B, GARNL3, FAM107A, ELOVL5, RTCA, NIPBL, PELI2, IER2, SWAP70, SMARCC1, PLXNA2, S100A13, SPP1, ARHGAP25, ZNF83, ANKRD17, PTPN18, MEIS2, IQCK, EPHB1, LRIG1, RFX3, GRB2, GSN, DDX5, CCL2, LMF1, REPS1, RALGDS, RUNX1, ATAD3B, BRICD5, HERC3, SORT1, CAB39, RPS9, PSME4, PAPLN, UBE2J2, RPL28, EHMT1, TLE4, RGS10, SGMS1, HTRA1, RAB20, ZC3H14, RANBP3L, CDC42SE2, TRIM2, GCNT2, GRAMD1B, MCF2L2, MMP17, CHD1, TJP2, RPS27A, BNC2, MAL, NTM, ABCD4, RPL41, ARAP2, KMT2E, GOLIM4, NCAM2, ASAP2, BRCA1, MICAL3, PELI1, SSPN, NR2C1, NR4A3, SASH1, NSMF, COMMD10, P3H2, KMT2C, EP300, SRGN, USP54, SIDT1, ZNF721, GANC, GLUD1, HLA-C, PFKL, INTS1, GNG7, RPL12, APOE, RGS11, BRSK2, UBXN2B, PDE8A, MT2A, PIAS2, TBC1D14, ACSBG1, VASH1, MVB12B, RAP1GAP, LYST, MDM4, KIAA0319L, ADCY7, ATG10, ECE1, JUNB, SLC8A1, MAML3, TAL1, ADGRG1, TRIP4, PLCL1, KATNIP, SH3D19, DDX17, SHTN1, BCO2, LGI4, CSF1R, GATM, CLMN, PTK2, ACSS1, SH3GLB2, ITGB5, FOXO1, TF, CDK19, CPVL, SAMD4B, LRRC37A3, CASKIN1, AP3B1, CTSB, PACS1, LPGAT1, SST, CLDND1, C2orf72, SIRAL2, ATP13A4, KCNK13, NSUN2, NHLRC2, SP3, RBM47, HLA-B, PEAK1, C10orf90, LYPLAL1, F3, ARGLU1, COX20, GNAO1, DISC1, CTTNBP2NL, ACIN1, ZFAND6, C12orf75, LDLRAD3, TRIP12, MIS18BP1, MPRIP, MYO10, LRCH1, TJP1, EBI3, TTBK1, IVD, GPR183, ADAM28, GPC5, ST3GAL5, ECHDC2, UTRN, PILRA, NASP, TRIO, ITPKB, HSPA1B, UMAD1, RPL31, RYBP, RYR1, SMARCA2, RPL23A, CX3CR1, TRPC4AP, ATOSA, NABP1, HNRNPDL, BCAS2, RERG, FBXO11, NEK3, HCLS1, CCNL2, FGD3, RYR3, TNS3, GRIN1, ADIPOR2, STEAP1B, SCARB1, SMAD2, ASXL1, CTNNB1, FMNL3, R3HCC1L, RPS17, ITGA9, AGO2, CCDC50, HLA-E, ZSWIM8, MCL1, PHLPP1, SRSF6, SSH2, LMTK1, FAM120A, PHKB, CHD5, CLIP2, ALDH1L1, LPXN, USP6NL, HLA-DRA, PRMT2, TMC8, PTDSS2, MXD4, CH25H, SLC27A1, ATF6B, CLEC16A, LSS, VRK2, CCP110, LSM14A, DHRS3, RREB1, CUX1, ST6GAL1, TCF7L2, MT1E, SLC4A4, CTSZ, MAML2, KCNN3, SEC24B, REL, ZNF638, GLTP, ACACB, PTPRS, PCBP4, NAALADL2, NWD1, RBM5, TMTC2, PHACTR2, EXOC7, CDK18, RBM33, ATP8B4, RAD50, CARD8, SIRPA, CCDC88A, S100B, TRIM56, TBC1D22A, VARS2, EVA1C, SPOCK3, RHOB, MAP3K2, UBE2E1, FTH1, NCAN, UFL1, NPAS3, CDH22, NRP1, SCAPER, PLA2G4A, CAMKMT, TMT1A, MCCC1, ATF7IP, UBE2E2, STXBP3, FUS, GNB1, GRINA, MYO9B, FADS2, DNMT3A, RPL3, SUMF1, SFMBT2, DIP2C, SUZ12, PIP5K1A, AEBP1, TRMT1, RPL35, QTRT1, CCND3, ULK1, ATXN3, TMEM165, PDGFC, ATP10B, PBXIP1, S100A1, RPL13A, CLEC7A, CHSY1, EDEM3, LPAR6, LHFPL2, LUC7L, USP53, FXR1, BST2, SLC1A2, RHOQ, RNF13, SOAT1, HLA-DPA1, UPF3A, SERPINB9, TSC22D4, CYRIB, ADAM10, TMEM156, NRIP1, B2M, DENND11, JARID2, LDB3, SPRED1, PDK4, SHPRH, ENOSF1, USP40, DCTN4, VPS13B, FLI1, SPECC1, RGMA, FXYD1, MYO1F, LRP4, PLXNB2, RPL38, ENOX1, H2AC6, LIFR, RCBTB1, TRAK1, SLC12A9, HSPA2, PCDH7, SLC7A14, TGFBR2, BIRC6, EYS, CA2, NUMA1, LST1, LENG8, BCAN, COL16A1, MCM3AP, GRID2, INPP5D, NCOA2, KCNT1, DMTF1, PIP4K2A, MTHFD1L, CC2D2A, ZC3HAV1, CDK17, POLR2F, BCL2, EPN2, SNX24, PABPC1, CDK5RAP3, CPSF7, TTC7A, BICC1, ADD1, EFCAB13, DST, NCOA6, SYTL3, PLCG1, GPR17, AKAP10, GNG2, SH3RF3, TMCC3, FAXDC2, RAI1, TAF1C, IRAK3, DENND4A, KNDC1, ASH1L, CFLAR, ZEB2, BOD1L1, CNPY3, PRUNE2, CDH20, KIF13A, ANKAR, APOD, PMP22, OOEP, SAP25, CDYL, P2RY13, NPC2, FTL, ELAVL1, MPPED2, SLC31A2, TRAPPC12, SERPINE2, ACADVL, SMOC1, ADCYAP1R1, PARP14, SAFB2, NCKAP1L, RPS6KA2, MGA, NINJ2, PARP2, SMG1, TSC2, NFATC4, RANBP9, CPED1, KDM5A, ACAP3, MAPK4, IFNGR1, SELPLG, PPP2R3C, WSB1, NCOR1, DDRGK1, CHST11, CDKN1A, ZZEF1, AKT2, DGKG, MAP2K6, GRM3, SETX, TNFRSF25, PLEC, QKI, MAN1A1, RNASEH2C, METTL15, SORBS1, NAV2, PXK, XAF1, PPP6R3, CTSH, GAA, CLASP2, WDR59, MSI2, AIF1, KCMF1, CSNK1E, HIF1A, C1orf198, CERS4, DNAJB2, ARHGAP15, MAP4K4, PGM5, GNB4, CTNNA1, CAMK2G, TMOD1, FRMD5, STK36, BCR, CREBBP, SCAF8, LILRB4, ASPA, CARD11, P4HA1, MROH1, CBFA2T2, AMZ2, SREBF2, IL17RA, MAP3K5, PLEKHH1, NFYC, SLC39A11, OGFRL1, PLLP, RPL24, CMTM7, APPL2, XPR1, ITGA7, KBTBD12, PCSK6, TMED10, ITCH, SIRT2, H2BC21, RPL36, SPATA6, PARD3, CD2AP, RNF149, SLC15A2, RPS15, ATF6, PABPN1, RPLP2, PRDM11, ZFAND3, TCF12, ATP9B, TBC1D4, AP1B1, SCAMP2, THADA, TFEB, RASGRF2, RCSD1, PIGQ, HLA-DRB1, ZNF33A, BTBD7, IL1B, ARHGEF10, ZNF280D, CARHSP1, ZFP36L1, HAVCR2, KLHL22, CD68, CDH12, PTPRC, PACS2, ATF4, OSBPL9, HSF4, PFKFB3, NKAIN3, TRA2B, ACER3, SUGP2, KCTD12, FAM177B, RPL36AL, WDFY3, TMEM144, PTGES3, VPS8, KIFC2, PPP2R5C, PALM, KANSL1, LPIN2, TULP4, MYRF, RAPGEF3, TOMM7, EMX2, PSEN1, EVL, MTUS1, USP3, DMPK, SKIL, RASGEF1C, CABLES1, HDAC11, RSRP1, ZNRF3, ETNPPL, SERF2, VEGFA, ANKFN1, MLC1, NRF1, BPTF, ARHGAP31, PHLDB1, ZMYND11, PKN2, RCBTB2, PDE7A, LUC7L3, PDSS2, CNTN2, ZNF710, PAQR8, SDCCAG8, PTN, ADAP2, TANK, PIAS1, GPC1, SH3PXD2B, UVRAG, RSRC1, GAB1, NFKBIA, SOX2, YPEL2, UBA52, IL6R, ENGASE, EMID1, MTMR10, SLCO3A1, RERE, LRRK2, CALCOCO2, ABR, MGAT4A, CBFB, GPRC5B, RNF130, CSRP1, CAMSAP2, APCDD1, NOTCH1, LNPEP, AMER2, NBEAL1, SLC38A10, PHF21A, TRAPPC9, RBM6, MERTK, SPEN, ANKRD44, SBF1, IAH1, SLC48A1, PREX2, SDK1, CDH19, VTI1A, GIGYF1, C1orf56, MGAT5, KCNMB1, RAB31, FOXP2, MAPK12, SEMA4B, TMEM94, RPS11, AHCYL2, ASPNAT, AASS, NOVA1, KNOP1, ABCA8, IRAK2, ZNF146, PHACTR4, EPS15, MT1G, RPS24, PRAM1, TPD52L1, IKZF1, KLHL32, LARP4B, OLR1, SUPT5H, LAMP1, FRMD4B, NSMCE2, PLXDC2, PON2, PLD1, ST3GAL6, CRADD, NR4A2, STK25, B4GALT1, MBNL1, PICALM, TRPS1, NFIA, SLX4IP, GLUL, THOC1, HSPA1A, FA2H, GALNT10, IMMP2L, IFT88, PLEKHG3, RASSF8, TMTC1, NAIP, ARFGAP1, COL9A2, SH3BP2, YY1AP1, MXI1, PRKCH, RNF220, SORL1, MMD2, HPGDS, FSCN1, GOLGA4, KLHL6, C1QA, TMIGD3, RAP1A, PPP1R14A, SUCLG2, DAAM2, HEPN1, TMEM65, RAF1, MT1M, ARHGAP12, MKLN1, SLC11A2, MS4A6A, ZNF98, ANKRD11, ADCY2, CTBP2, ZNRF2, CNP, CYTH1, TREM2, RPS20, RAB10, PLEKHG1, PLA2G6, N4BP2L2, ST3GAL1, KLF6, ATRN, COG7, UGGT2, CSGALNACT1, ARHGAP26, FAM149A, VPS37B, ATN1, PAG1, SLC2A5, NSD1, CAT, TRIM9, HPSE2, PRKD1, CREM, COTL1, SCD, VGLL4, ALPK1, NCF4, TTL, MANBA, PLPP3, SKIC8, HNRNPD, ADGRV1, EIF3B, CXCL16, NME3, TMEM123, HERC4, PPP1R18, ACSL1, ROBO1, SLC22A23, VPS13C, TNFRSF1B, RAD51B, BRD10, NFE2L2, SPTLC2, RPTOR, CD53, ELMOD3, PTMA, GAB2, SYT9, EEF1D, ANKRD13C, SOX6, MOB3B, NPL, C11orf65, GPM6A, ZFYVE16, HIP1, NDRG2, ARHGEF37, FMNL2, ARHGAP22, TNIK, IKZF2, PPP2R2B, PLAG1, CDC14B, PCED1B, DNM2, DGKZ, LAPTM5, EIF2AK2, FOXN3, CDK13, RIN3, SLC27A4, WASF2, UNC5C, ATP2B4, GAREM1, SYNGAP1, LYN, FOXN2, PNPLA7, BHLHE41, TMEM63A, BRD4, DSCAML1, SETD5, TTYH2, HDAC4, TBC1D1, FKBP5, ZDHHC20, ZMYM4, SEMA5B, MYO1E, STAT3, CD83, MAP3K8, PCBD2, MNDA, STXBP6, CHD7, IL18, DAGLB, HDAC9, ATG4B, SNRNP70, ITGB4, ADD3, ST7L, CLDN11, ZCCHC7, MARCHF3, FNBP1, KDM4B, SGSM2, CAMKK1, PLEKHA7, A2M, IFI27L2, SSBP2, PITPNC1, GLDN, SNX1, APC2, BCAS1, DBI, NAV3, ZFP36, MED12L, FYN, NFAT5, ARSA, SSH1, PRRC2A, IFI44L, RPRD2, PSMA1, PAXBP1, NCAM1, FARP1, SERPINE1, FCHSD2, ZHX3, STAG1, SFXN5, RPL7, NCOR2, CLIC4, LPAR1, ZSWIM6, DOCK8, ADNP, MAP4K5, ASXL2, APBB1IP, MKRN3, NAV1, GJA1, IPO13, CD58, TTC14, KAT6A, ITGAX, NSUN5, RPLP1, TRIM27, NPC1, SPIDR, IQGAP1, NFIC, RPL37A, RHBDF2, MAF, AMBRA1, MED13L, FOXO3, GNA13, OAF, SCARB2, VMP1, DPH6, SNX13, LPCAT2, SH2B3, WWOX, SLC9A9, PER3, ST6GALNAC3, FRMD4A, MFGE8, HNRNPL, ACAP2, XPO6, HNRNPM, PLXNB1, GPBP1L1, EPB41L2, ILKAP, ARFRP1, SUSD6, TNFAIP6, ALCAM, DOCK4, CYBA, SNX29, ABCC4, MITF, DOCK1, SLC5A11, TSC22D2, SLC25A29, SF3B1, C1QC, GATAD2B, ZHX2, TMC6, RPS25, MAP3K1, MLXIP, SMURF2, IFITM3, HES6, PNISR, DDIT4, SLC11A1, GNAQ, NT5DC1, ITPR2, CIRBP, CDK6, TTC17, ARHGEF1, CTNNA3, EEIG1, DRC11, FGD2, FCGR3A, PPP6R2, STX7, OPALIN, GPSM1, SPEG, RPS18, ABLIM1, MICALL2, STK3, TNRC18, FCGR2A, AGAP1, SIK3, MIER1, SLC44A1, UBE2H, DPYD, TTLL7, SPG11, EYA1, CAPN2, LYVE1, LHFPL3, RPL19, UBE2R2, LPAR5, AGPAT4, BAIAP2L2, ZNF37A, SYMPK, RPL27A, CD4, ATP1A2, BBS9, DENND5A, RNASE1, SLC4A7, KIAA1217, PLAT, GPCPD1, C3, CECR2, CST3, CTSC, ZFHX3, CHKA, DUOX1, MAG, ATP2C1, SREBF1, CHD1L, FOS, GRM1, BIN1, MAMDC2, ZIC1, MASP2, RDX, PHC3, CELF2, PPP2R5A, PRIMPOL, SLC25A46, SNAP23, FCER1G, FCGR1A, USP39, INPPL1, BTBD9, TMEM119, NR4A1, PRPF40A, PIK3R5, BMPR1B, ARB2A, ATP11A, KCTD7, RPL13, P2RX7, RPS27, NDRG1, HNRNPH1, SDC4, TRPM3, MT3, ELL2, MOK, SGK1, BBX, DARS1, BANP, QDPR, MTSS1, PARP4, XYLT1, WNK1, ADGRB1, PDZD2, RIN2, ABCA2, CD9, CCNL1, EMC10, MOG, COPA, C1QB, ATP6V0A1, STPG2, HELZ, DENND3, ZFPM2, CDKAL1, TAB2, RPL21, MYO1D, PHACTR3, HIPK2, PRRC2C, NCOA1, DNM3, CRYAB, ATM, ZNF397, ZBED8L, FOLH1, WIPF1, PDE3B, DUSP16, ENTPD1, SMAD5, LY86, ATP1B2, BCL6, PPHLN1, AFF1, FHIT, ARHGEF4, MARK3, CNDP1, ZFHX4, FADS3, TMEM259, GRIN2C, DIP2A, DIP2B, PIK3CD, RHBDD1, TOM1L2, HLA-DRB5, TRA2A, P2RX4, CAPN3, ZNF124, HIBCH, RUNX2, SNTA1, CARNS1

Column: 41467_2020_17876_MOESM8_ESM.xlsx-Data_5-Unnamed_4
Caption: Supplementary Data 5
Genes (1543): POU3F3, F3, EIF3E, BCKDHB, TCF7L2, RANBP3L, SLC25A29, RYR3, RGCC, ZNF704, RPS9, SGK3, CAPZA1, GSN, ZNF236, B4GALT5, ARFGEF3, ADGRA3, GPR37L1, TECR, SDC4, DPP7, RBPJ, CNTN2, SLC9A9, CPEB4, PLXDC2, TRIM24, SH3PXD2B, TPRN, GNG5, AGT, PRRC1, TMEM151A, RASSF4, TMEFF2, SNX6, KAT2A, CD81, CASD1, RAP1GDS1, DPYD, PAQR8, PCDH17, PLPPR1, CREBRF, LRCH3, RAMP1, FAXDC2, LRRC4B, RFC1, SLC48A1, TLE4, NKAIN3, MFSD12, TMTC2, IRF2, ELL2, COPA, C9orf85, RCBTB1, SPP1, RUFY3, GPAM, ARL8A, SOX10, RNF130, BTBD3, SERINC5, MARCHF8, ATP11A, GFAP, CREBBP, MYRF, ARID2, APC, ARHGEF4, EMX2, KIF1B, SHC4, JOSD2, CPEB2, MTMR2, PUM1, LAP3, ZNF280D, AFF1, SYMPK, SLTM, ABHD17B, PABPC1, HPSE2, PON2, MT1E, RNF144A, HS3ST5, SCAMP3, SLC22A15, MFSD1, C16orf89, PMP2, VPS4B, C1orf122, CAT, TOM1L2, TBC1D13, FA2H, SVIP, SLC1A2, PAMR1, LZTS2, SCAP, ATG13, PABPC4, ELMO1, ATE1, TNKS2, ATP10B, LINGO1, TP53TG5, STARD3, WSB1, UBE2Z, WDR48, KIDINS220, DYSF, ITGB8, PWWP2A, ELAVL3, LGI3, SREBF1, KAT2B, RALGAPA2, MKRN3, DEF8, EXOC6B, GALNT13, MBNL2, NPLOC4, FARP2, FAM221A, NINJ2, ITPK1, MPC1, RAB30, CPM, ADAMTS4, NTNG2, ACSL1, DAAM2, EFHD1, HES1, GRIN2C, AHCYL2, ENHO, SEPTIN4, COX20, HNRNPDL, FBXL7, ZC3H11A, ANAPC2, USP34, HERC2, RGMA, SNX1, RPL41, ZFAND6, NADK2, PRTFDC1, NCAM1, RERE, PTPRK, LRP4, RMND5A, ATOX1, SLC25A18, CREB3L2, SLC1A4, PCSK5, CNDP1, ATP1A2, ENGASE, SHKBP1, SEPTIN7, PCYT2, NCAN, AUP1, CDC14B, PTGDS, DMXL1, DOCK7, PKD1, SH3TC2, POGZ, MFAP3L, ENOSF1, GGA1, PSMD11, PRR18, MAP4, TUBB2B, ABI1, PACS2, FIGN, PLET1, EEF1D, LIMCH1, RAPGEF3, TPD52L1, CRB2, CSNK1A1, FRMD5, FAR1, RASGRP3, PACSIN3, YTHDC1, PRPF39, RASSF2, COMT, CYP2J2, ARID4B, TJP2, SLC6A1, CDC50A, ACAP3, APOE, PTOV1, FTH1, TMEM87A, NFIC, COL18A1, FGFRL1, LRRC63, KLK6, MGRN1, POLK, RANGAP1, PCBP1, ARHGDIA, SLC13A5, PIEZO2, SIK3, LIPE, TPP1, ABL1, STXBP3, SLC15A2, PRCC, AGPAT4, CRYBG3, LDLRAD3, DTX4, LTBP3, SH3YL1, SFPQ, GPC5, ZC3H12C, PLPP2, TMC7, PIP4K2A, ZMYND11, AMPD3, CDC42BPA, PLEC, PER3, SNAP23, ANKRD28, PSD3, ZNF692, ZSWIM6, CYP7B1, CPOX, DPH6, S100A1, ARAP2, OLIG1, SPOCK1, ROMO1, IST1, ITCH, ARHGAP12, DLL1, FCHSD2, EFEMP1, ACSS3, LMTK1, PHYHIPL, SLC25A33, ADAM12, DYNC1LI2, RTKN, MOBP, ENOX1, SERPINE2, B4GALNT4, SGK2, GABARAP, SAMD4B, PTMA, RAB8B, ATP1B2, FAM13C, PARP6, TNRC18, APBB1, APC2, CNTNAP4, SLAIN1, FADS1, HEPACAM, CLMN, KCNH8, WWC1, SLCO1C1, EXOC1, PKP4, YPEL3, ASPNAT, ALDH2, ZHX2, ZFAND5, SEPTIN8, TMEM64, STOM, GJA1, NUP214, USP47, LAMP1, RASAL1, KIF2A, WFIKKN1, LRP2, SEMA3A, TBCB, USP54, FTL, ABTB2, ZFYVE16, IGF1R, OAF, RHOB, SPTLC2, KANK1, HERC4, PDIA4, PRRC2A, LDB3, SLC39A11, AASDH, DLG2, MAT2A, VPS13C, GABBR1, WIPF1, TULP4, PAQR4, CYB5R2, WDR6, TF, ZFHX3, CTNNA2, ENDOD1, NAPEPLD, PRR5L, NEO1, LCOR, GPRC5B, HBP1, TM9SF3, PEX5L, EPS8, RNF220, SLC7A11, STARD7, SFT2D1, BHLHE41, SCARB2, ARHGEF37, RPS17, PAPLN, UBE2R2, RNF125, GANC, DCXR, ITPKB, ATXN2, PTBP2, SLC44A1, FAM133B, RPL36, CABLES1, MYL6, MT1G, AP1G1, FUT9, RPLP1, PLEKHG1, USP24, EFNA1, LCORL, SNRNP70, ITGA7, DYNC1I2, RPL38, UNC5C, C10orf90, GAB2, GPM6A, RGS20, ATF7IP, PREX1, HTRA1, SH3RF1, OTUD7A, BACH2, MAML2, RIN2, FOXN2, ZNF98, SLC38A2, EEPD1, NT5DC1, ZIC1, TSPO, GIGYF1, CEP128, REEP3, CHD7, ADAM10, ZFP36L1, SSNA1, CMTM5, DISC1, PAPOLA, LTN1, ADCY5, MFSD6, PARD3, CYTH1, ZNF638, GCSH, CSRP1, SAMD1, LRRC3B, TPCN1, SLC71A2, ABCA2, PDE8A, FOXO3, PARD3B, USP32, RDX, SFXN5, SLF2, PDGFRB, TMC6, MT2A, RPL37A, GANAB, FAAH, PPP2R3A, VSIG10, METTL25B, TMCC3, HYCC1, SORT1, STX4, SMURF2, ATAD2B, AASS, NPC1, WDR20, LLGL1, FRS2, TK2, ANP32B, TMCC2, PTGES3, XPO6, NELFB, SNX29, ZKSCAN1, PEAK1, ASPA, SEPTIN10, PIDD1, MYO15B, MICALL2, ZNF462, ZNF146, MEGF10, ERMP1, PSAT1, TMTC4, ARL17A, RHOBTB3, NEK7, CLASP2, GCLC, BBX, AMFR, CDH19, CADM2, FAM107A, MRPL41, LATS2, MED13, FRMD4B, ARHGAP22, TJAP1, CPNE1, WDFY3, DNAJC6, DEK, KIAA1958, SLCO1A2, CPD, SSPN, MMD2, INVS, SELENBP1, USP39, FBXW5, SEC61A1, PTDSS2, TJP1, IRF2BP2, RAB40B, PHIP, CLCA4, DENND5A, TTC14, HSD17B3, ACER3, HNRNPL, FKBP2, ABCA8, GRID1, NCKAP5, ZNF160, FAM171B, TTYH1, SIRPA, MEIS1, DPF3, ACTB, LENG8, NACAD, UNC5B, PSEN1, PPP1R9A, TRIP12, SH2B1, WFS1, TMEM63A, ADGRG1, AHNAK, CLDN10, SH3D19, CHADL, CDR2L, ERCC6L2, MVB12B, TMEM258, YWHAQ, DHCR24, ATP13A4, ARHGAP21, EZR, SAV1, RPL30, PIK3C2A, HHIP, DIP2A, PPP2R2A, DACT3, NAALADL2, DOCK5, MYO9B, LGI4, PCGF5, SUN2, PPM1B, HBS1L, NFKB1, PIK3C2B, BMPR1B, ARHGEF26, MED13L, WASF2, FSCN1, ZSWIM8, H2AJ, NAIP, STMN4, SLC47A1, PKD2, HDAC11, HIP1, MIDN, CDK6, NFIX, CGN, UST, KTN1, ADD3, RAB21, HCN2, DPYSL5, FUT8, BCAS1, MARCHF1, JUND, KATNAL2, UQCR11, ANKRD44, S100PBP, POMT2, C1GALT1, CLCN7, SEPTIN2, MXI1, RICTOR, DNAJB2, MBP, MLC1, NKAIN2, TMEM123, IZUMO4, FAT4, RLBP1, GNG7, NRBP2, SMC3, SPRED1, WNK1, CIC, DEPTOR, DNAH17, FMNL2, PPIB, EVI5L, CPSF7, SLC18B1, SYT9, NDRG1, KIFC2, UGT8, ZMAT3, SH3GLB2, CAPN3, TTYH2, PCBP4, ADGRV1, PMP22, PBRM1, MAPK8IP1, TMEM181, ARGLU1, PLD5, GTF2F2, MAP3K19, FGFR2, RALGDS, PDLIM5, CHKA, INF2, C16orf46, DOCK9, DUSP16, SEMA6A, PLLP, TBC1D12, LSS, PFN1, MAPRE2, TUBA1A, STARD13, FAM193A, JUP, NACC2, ARAP1, NDE1, NSRP1, AGO2, TM7SF2, DAZAP1, NFATC4, NDUFA3, MYO10, SLK, SPCS3, ERI3, TERF2, TYRO3, RNF5, GLUL, CTNNA1, CREB5, SRRM2, PFKL, BCAN, EIF5A, P2RX7, ACTN4, KIAA2013, OPALIN, FRYL, MBOAT2, MTA1, STEAP1B, FAM124A, ANKDD1A, PLSCR4, PPIF, DAZAP2, TSPAN15, ENO1, GNAQ, PRUNE2, VIM, FAM222A, TET1, ZNF644, ZFP64, RFTN2, CBFB, GREM1, JAM3, RPS15, KDM2A, TRAM1, CDH1, TLR4, INPPL1, LRP1, NUBPL, RPL35, NPL, GABRG1, TERF2IP, TBC1D17, CLIC4, MBD6, CCP110, TTLL9, CD22, ECHDC2, LGALS3BP, PTN, ARHGEF10, FXR2, BMI1, HAPLN2, MAVS, ERMN, WTAP, HIP1R, NRF1, PRPF3, CANX, NENF, IQCK, FBXO7, IGF2R, AIF1L, B2M, ITGAV, SHROOM1, TLE1, PTPRZ1, RPLP2, LCNL1, CNP, ZNF451, TACC1, FADS2, TULP3, PRKACB, YES1, PTPN13, PRDX1, LRRC1, ACYP2, UBL5, DOCK1, QKI, NSMCE2, MVD, BRMS1L, MYO6, PRDX6, VPS4A, CDK19, TAOK3, IL6ST, FGD4, SGTA, STPG2, NCAM2, KDSR, ANK3, RBM26, CTNNA3, AP4E1, GPBP1, SYNJ2, CHPT1, KIF6, CRADD, CADM1, ADSS2, HP1BP3, PPIA, MXD4, KMT2C, RHOQ, DPY19L4, PSME4, EML2, ROBO3, CRYAB, SLC5A11, HIPK2, PRRC2C, NKTR, MTMR10, C1orf198, LRBA, CIRBP, RPL28, MBNL1, SGCD, LTBP1, XPO1, PPDPF, CEP170, GRAMD1C, KLHL32, FYN, SLC16A9, NFASC, SLC4A4, FAM171A1, S100A13, SRRT, SMARCAD1, SOX5, ATP8A1, WNT7B, CHD9, TDRD3, SLC27A1, SCAF4, CLASRP, SH3GL3, CHTOP, WDR33, BRD2, PXK, GLTP, SREBF2, INTS1, DPYSL2, APBB2, FKBP5, LITAF, DOCK4, RAP1A, ACSS1, ZNF706, AGA, APLP1, SLC11A2, SLC25A13, TNS3, PTAR1, MGAT5, TMEM259, DNM3, ELOVL5, SLC22A23, TNK2, ALDH1A1, RYR1, PLCL1, GAN, TARS3, ALDH7A1, ST3GAL5, EMC2, FLT3, FAF1, MAP6D1, MDM2, TSC22D4, BOK, CCDC88A, BCAS3, KIAA0930, CARHSP1, WIF1, PREX2, TMEM165, HNRNPH1, ENAH, SMAD2, SLC24A2, ABCB10, S100B, FZR1, CBR1, PLEKHH1, ANLN, MAPK8IP3, PHF21B, SEMA4D, DDX5, TBC1D10B, NFIB, EPHX1, GRINA, PLD1, PLPP3, ARHGAP31, ZNF444, CDKN1B, PTK2, SMPD4, GTF2IRD2B, FKBP9, BACE1, ZBTB20, PRKCSH, GATM, C6orf62, PRCD, TECPR2, CECR2, RNF217, TRIM28, EDNRB, LGR4, CPE, DDX46, AP3S2, AFMID, CD9, BACE2, FHIP2B, SLCO3A1, IPO13, SUCLG2, C21orf91, NFIA, SPRY2, UGGT1, ZNF708, BAZ2B, SOX2, EPS15, KIAA1328, SLC4A2, PITPNC1, BRSK1, CADM4, ZBED5, DMTF1, CEP85L, FNIP2, CDC42EP1, TMEM235, HIF3A, DYNLL2, PHLDB1, GLUD1, ITGB5, MEMO1, ABCC9, TCF4, MGAT4A, SPTBN1, HNRNPA3, CTSH, TRA2A, ZBTB37, MAN2A2, NEK3, ANKIB1, PDE4B, ZNF358, PHGDH, SYT11, ABHD17A, BMPR1A, INO80D, FAM181B, LANCL1, SLC35D2, BCL2L14, ZNF536, FHIT, TUBB4A, ZEB2, CSNK1E, ARL6IP6, MAP4K4, TMPRSS5, SLC12A6, COMMD10, ADIPOR2, RFFL, AP3B1, CERT1, TESK2, GJB6, LIFR, CACFD1, SORCS2, COMMD6, SEMA3C, DAPK2, NUMA1, STON2, RNF19B, APOD, NOTCH1, ATP2A2, INSIG1, WWOX, TFEB, RPS29, ST18, MERTK, KRCC1, PPP1R21, ZBTB44, SYPL1, TMEM125, SLC27A4, PSIP1, NHERF1, CDH20, UBE2H, HSPA2, MOB3B, DTNA, SLC35D1, SYNGR2, GAB1, DCHS2, BSG, PRPF40B, CLU, TSPAN5, PLXNB2, TRMT1L, PNPLA6, MSI2, AMZ2, S1PR1, THBS2, ZNF608, CDC16, SECISBP2L, SCD5, PADI2, BBS2, TRPS1, PAFAH1B2, AK5, NLGN2, SLC2A1, MYO1D, TMED10, PLOD2, ITPR2, STXBP6, GRM3, CAPS2, POLR2A, MFGE8, INSR, TGFB2, NSMF, VRK2, IKZF2, CD55, BRF1, ST6GALNAC3, ANK2, MED16, AGRN, COL9A2, AGAP1, SLC12A2, LIPA, ELF1, AMD1, ACTG1, GNAI2, MAL, PTPRJ, MAGI2, DOCK10, SNRPG, P2RY1, NUCKS1, KCTD7, COBL, FBXO32, FIS1, ZNF281, SLC31A2, ZNRF3, TBC1D5, EDIL3, MLLT1, RPS6KA5, COL16A1, LGR5, NDRG2, GAMT, VEZF1, DIP2B, RGL2, MYO3B, SLC26A3, FOXO1, TMA7, KLF7, MAN2A1, ACSBG1, ZNF445, SCAMP2, MOXD1, TMEM94, CPNE2, GNAI1, PSD2, PDK4, FAM217B, HSD17B4, ENPP4, LUC7L3, LAMA2, PI4KB, OLIG2, CSPP1, NXPE3, LDLRAP1, HIBCH, KIAA1755, AKAP6, SERF2, FEZ1, PLXNB1, DCUN1D1, FNBP1, SLC44A2, MOG, MITF, TNKS, PBX3, BRD10, SUPT5H, DPH5, BPTF, ACIN1, FAM184A, PSRC1, ALCAM, CILK1, EHD1, UBL3, GOLGA7, CDH4, DICER1, PPP4R2, CDK17, MTERF1, IGFBP7, FAM107B, SASH1, UBE2G1, LPAR1, HLA-A, AEBP1, ZBTB7A, ANO4, STK39, HNRNPA2B1, TRMT13, TMEM98, NIPBL, LRIG1, TMCO1, ARIH2, SAP130, MEIS2, MACF1, PEA15, ITGB4, ANXA4, AGAP3, ADNP2, DIP2C, CDC42EP4, PHF11, TMT1A, KNOP1, CCDC122, ARFGAP1, MKLN1, FXYD1, CDC42SE2, PACC1, SNTA1, ERMARD, COL5A3, CDKN1C, CPXM2, CAMKMT, SPEN, ZHX3, MIB1, CAMK2N1, PHACTR3, CRB1, IQGAP1, ETNK1, ZCCHC24, ATG4C, SVEP1, TMEM132A, SPATA6, RPS18, KCNJ10, AXL, RALGAPA1, ADORA1, FGFR3, CLDND1, BMP2K, UBB, ZDHHC20, EHMT1, CEP97, PDE1C, HERC3, ZNF609, TP53BP2, USP5, DNER, CTSF, MAP7D1, FAM193B, ANKRD36, PPP1R12B, PBXIP1, MTUS1, CPSF1, RSF1, NPIPA5, PLEKHG3, CEP350, NTM, CFLAR, GAREM1, ANAPC5, ARHGAP1, CNKSR3, EPN2, CCNL2, LZTR1, AHCYL1, DCAF17, EMID1, NASP, GSTP1, POLR2F, ANKAR, SLIRP, NFE2L2, DST, BIRC6, NHSL1, AKT2, SAR1B, DLG1, UBXN1, FERMT2, P4HB, ACACB, NDUFS7, PCED1A, CLK1, OMG, DENND11, EGLN3, DDX17, TAOK1, KCNJ2, NSUN5, RYBP, LRFN4, AQP4, TRIM2, ENPP2, NME3, NTRK2, PICALM, PNRC1, RHOU, ANKRD12, PURA, WDR59, RRBP1, ANKRD40, TCF12, SMARCD2, SLC35B3, ZFHX4, PHLPP1, SHTN1, CFL2, PPP1R14A, PUM2, SPPL3, NKX6-2, DUS1L, ECI1, ATXN2L, SAP30BP, PAQR6, TNS2, CLDN11, RNASE1, MATCAP1, RNF13, RASSF8, SUCO, PTEN, LPGAT1, TMEM144, PRNP, SIRT2, PRPSAP2, RNF139, HMGN2, ELOVL2, TMBIM6, GPC1, SGK1, MEGF9, KIF13B, SPOCK3, STRN, LYPLAL1, LRP1B, DAG1, TIMP2, HES6, GNA14, ZMYM2, CDK18, DHFR, BEST1, CUEDC1, EMC10, FAM120A, ABHD12, SCD, PRDM16, ESRRA, CD63, DNM2, COLGALT2, NPIPA1, EFS, ASXL2, MAN1B1, SALL1, NCOA2, MT1M, ELAPOR2, KIF13A, TOB2, CPQ, SPAST, RPS28, ITGA2, ZNF24, ENTPD2, AMOTL2, SGMS1, PSAP, MYO1E, LARP6, ADRM1, PPM1G, PPP2R5A, ELOVL1, GNAO1, CBLB, WLS, SOX8, CYP27A1, CARNS1, ARHGAP24, QDPR, ADD1, MAST2, ATM, C12orf76, SRRM1, SLC20A1, STIM2, MAP2K2, TRMU, CDC34, RAD51B, SHISA4, PHC2, MAP7, CNDP2, SPAG9, RASGEF1B, LHPP, RPS27, GPSM2, TNIK, USP40, DLC1, ELF2, TALDO1, RNF167, PABPN1, AGTPBP1, AMER2, ZNF292, ETNPPL, SOBP, SCRIB, ARHGAP5, CTTN, POLR2I, DIO2, GPR62, MT3, HDLBP, RHOG, CTDSP2, VARS2, HEPN1, CHD4, RAI14, CA2, NCOA7, SOX9, SMAD4, PLEKHB1, TLK2, EFTUD2, PCBP2, GPT2, TNRC6A, CATSPERG, HMG20B, SRGAP1, RAB11B, LRP6, TTYH3, PCDH9, SHQ1, ATN1, CLIP4, TTLL7, PLXND1, TMBIM1, NPAS3, SRSF6, FDFT1, BIN1, TCP11L2, KLF15, RAB11FIP2, ARPC5, SSR1, COL9A3, YAP1, ACTN2, PTTG1IP, GLI3, PPP2R2B, LSAMP, FAU, CST3, TMEM184B, SAMD8, LPP, SLC39A12, WDFY2, METTL15, KLHL24, PCSK6, POLR2L, UFL1, VWA1, SF3B1, YPEL2, CPSF6, ACADVL, KCNMB4, SEMA5A, EEIG1, CERCAM, MARCKSL1, B3GAT1, SLC1A3, TOB1, TPPP, MAG, KCTD8, FCHO1, TPPP3, STK3, RC3H1, APPBP2, MDM4, SSBP2, RPL18, GLDN, H3-3B, MAP4K5, ADAP1, CSGALNACT2, CXXC5, INPP1, ARID1A, FOLH1, GPR37, DDR1
